Paper: PMC12517483
Gene lists read by software from the paper's tables and supplementary files (Rummagene). Names were converted to human gene symbols, whatever the organism studied; row order is not kept.

Column: pbio.3003402.s001.pdf-43-Gene
Genes (12): ASGR1, FTO, GCKR, HK1, IGFBP3, PNPLA3, SERPINA1, SLC17A2, SMOX, TMPRSS6, TRIM58, WNT7B

Column: pbio.3003402.s003.xlsx-Sheet3-gene
Genes (12): ALPL, FLT3, GGT1, HFE, HK1, IGFBP3, SERPINA1, SHBG, SMOX, TUBB1, WNT16, WNT7B
